Gene lists read by software from the paper's tables and supplementary files (Rummagene). Names were converted to human gene symbols, whatever the organism studied; row order is not kept.

Genes (9): IL15, SLC39A5, MMP8, IL19, ALPP, OXT, IGDCC4, AREG, CGREF1
Column: 12967_2026_8852_MOESM6_ESM.xlsx-Additional_file_4-Additional_file_4_Sensitivity_analyses_using_Cox_regression_models_for_associations_between_the_9_candidate_proteins_and_incident_IBD; 12967_2026_8852_MOESM8_ESM.docx-10-Proteins

Paper: PMC13810680
